Paper: PMC12493022
Gene lists read by software from the paper's tables and supplementary files (Rummagene). Names were converted to human gene symbols, whatever the organism studied; row order is not kept.

Column: nihms-2109360.nxml-Table_I-Target
Genes (8): CD19, ERBB2, CD22, TNFRSF17, TF, TNFRSF8, TACSTD2, CD33
